Source: Rummagene, which extracts columns of genes from supplementary tables. Genes are given as human symbols even where the study used another organism, and not in the table's order.

Genes (124): COQ2, NUP160, VHL, COL4A4, CD46, WDR19, NUP85, ALG8, ANKS6, OCRL, LAMA5, JAG1, INVS, GRHPR, CFHR5, IQCB1, SEC61A1, COL4A3, MYO1E, CFH, WT1, ACTN4, NOTCH2, PRKCSH, ITGA3, CRB2, CTNS, GANAB, KANK2, NPHP3, DGKE, SEC63, COQ6, AMN, TSC1, TMEM67, GLIS2, OFD1, TPRKB, UMOD, ANLN, NUP107, KANK4, LAMB2, WDR73, CFI, TSC2, SGPL1, CEP290, CD2AP, LMX1B, PKD1, KANK1, ARHGDIA, TBC1D8B, THBD, NUP93, COL4A5, CEP164, COL4A1, WDR4, PAX2, SCARB2, CUBN, FAT1, EMP2, AGXT, NEK8, TP53RK, FAN1, NPHP4, FN1, LYZ, CEP89, DLC1, MAGI2, SMARCAL1, CEP83, DNAJB11, LAGE3, XPO5, PTPRO, REN, DCDC2, PDSS2, EYA1, CLCN5, PLCE1, PKHD1, ADAMTS13, DZIP1L, TRPC6, NUP133, PKD2, ARHGAP24, CFB, NPHS1, PDSS1, APOL1, MAPKBP1, COQ8B, HNF1B, OSGEP, C3, SDCCAG8, DHTKD1, TTR, NPHS2, RPGRIP1L, PODXL, GLA, TRIM8, TTC21B, MAFB, INF2, ZNF423, MYH9, NUP205, SIX5, BICC1, ITGB4, NPHP1, IFT172, LRP5
Column: Supplementary_material-Suppl.1-s1.docx-1-Gene

Paper: PMC11975324
